Paper: PMC7677398
Gene lists read by software from the paper's tables and supplementary files (Rummagene). Names were converted to human gene symbols, whatever the organism studied; row order is not kept.

Column: 41420_2020_361_MOESM12_ESM.xlsx-Supplementary_Table_2-Unnamed_1
Caption: ER genes, 45 were increased significantly in FSGS compared with healthy controls (Supplementary Table **2**)  Supplementary Table 2
Genes (202): MOGS UBE2G1 CCT4 MAN1A1 SREBF2 UFD1 SEC13 EIF2AK2 CALR UBE2E3 SEL1L2 UBE2J1 MAP1LC3A ATXN3 UBE4B HSP90B1 RPN2 HSPA1A TCP1 HSP90AA1 DNAJA1 ATF6 LMAN1 DNAJC3 PFDN2 VCP SAR1B SCAP NUCB1 GANAB UBE2D1 MAN1C1 UGGT1 MANF SSR4 EDEM1 LMAN2 HTRA4 PPIA HSPA1B NPLOC4 HTRA2 EDEM2 MAPK10 DNAJC5B CREB3L3 SSR3 UBQLNL GANC SKP1 NFE2L2 SEC61B HSPA5 ERN2 UBE2D2 PDIA6 UBE2E1 ERLEC1 PLAA PDIA3 HSPA4 SSR1 ATF4 ERO1A DNAJC4 MAN1B1 ATXN3L CREB3 SSR2 BECN1 SEC62 EIF2AK4 BCL2 UBE2D4 PRKN CEBPB UBXN6 HSP90AB1 HSPA4L HSPA1L OS9 CRYAB FBXO6 RAD23B CCT7 SEC23A SEC23B CKAP4 DNAJC5 EIF2AK3 MAP3K5 CEBPZ SVIP DNAJB12 DERL1 DERL3 TXNDC5 RAD23A DNAJB11 HYOU1 SEC61G PREB HSPA6 STUB1 DNAJC5G UBQLN3 MAPK9 SELENOS CANX HERPUD1 DNAJB1 AMFR DNAJC10 SREBF1 DAD1 STT3A SEC24D ERP29 DNAJA2 USP14 UGGT2 BAK1 TOR1A PPP1R15A P4HB UBQLN4 HSPA8 EIF2AK1 MBTPS1 RNF185 CUL1 YOD1 CAPN2 SIL1 SERP1 DDIT3 RBX1 SEC63 ERP44 UBQLN2 MAP1LC3B SEC24C PFDN5 DERL2 DNAJC1 HSPBP1 NSFL1C RRBP1 INSIG1 BAX SYVN1 EIF2S1 UBE2J2 SEC31A CRYAA HSPA2 SEC31B SEC24B UBQLN1 DNAJB2 UBXN4 RNF139 PRKCSH UBE2E2 MAPK8 LMAN1L SEC24A SAR1A NGLY1 CAPN1 HSPH1 ATG12 FBXO2 BAG1 TRAF2 SEL1L BAG2 RNF5 ERN1 UBE2G2 EIF2A SEC61A1 BCAP31 MBTPS2 INSIG2 CASP12 MAP2K7 ATF6B XBP1 MAN1A2 WFS1 DNAJB9 RPN1 SEC61A2 TUSC3 EDEM3 STT3B UBE2D3 DDOST PDIA4 ERO1B TRAM1
